Gene lists read by software from the paper's tables and supplementary files (Rummagene). Names were converted to human gene symbols, whatever the organism studied; row order is not kept.

Genes (1158): EHBP1L1 NLRP14 PTPRK MUC2 GALC EIF4H COL28A1 TRMT61A VPS35L SLC41A3 ADAMTS9 WDFY1 ZNF841 TNFSF18 DNASE1 UCK2 KLHDC7A METTL2A ROBO2 CSNK1G2 LRRC15 ZNF28 ENTPD5 HNRNPCL1 LRRC56 YLPM1 PGS1 ZMYND8 MPHOSPH8 OR52A5 TFB2M KBTBD6 ADGRF3 ZG16B ZNF17 STON1-GTF2A1L QTMAN PKHD1L1 TMEM45A UNC45A FAM78B KLHL28 EXOC3L1 PDCD7 AVPR1B RGS20 OVCH1 CD46 CHMP1A H4C6 BTG4 UTP23 CNN2 OR2D2 ACAP1 DDX28 ABCC6 DNM3 SLC25A25 ZNF846 PRMT3 SOWAHB RCAN1 DOK1 PLA2R1 SLCO1B1 NFXL1 ECE2 ADH1A STMND1 MLLT6 IL15RA MICA SELENOM FBN3 PTBP3 KDM6B NBEAL2 TMEM98 AP5M1 ZFP30 IFT88 SETX ZC2HC1C DNAI7 DENND3 NARS1 SPTBN5 HACL1 TM4SF4 OXNAD1 PHF14 CFHR4 DCDC2B ALDH1L1 TNIK CRYAA WDR20 BRMS1 USP39 PSG1 F7 ANKK1 SLC22A12 HELB SIPA1L3 NOXRED1 GALNT13 SCAND3 PXK APCDD1L RGS13 CHCHD3 PCDHGA2 LDAF1 TRIP10 ARL6IP5 CDC42EP3 OLIG2 TCP10L APOBEC3F UBXN11 TNNI3K PRSS37 SAXO1 EMX1 MEP1A OSBPL5 POLM PRIM2 PAQR9 DOP1B ENPP6 MAN2A2 ITPRIPL2 DDIT4 RGS6 TMEM123 AQR NUBPL PFKP FLG OR6P1 MGA RBMS1 KLHL27 MPDZ C2CD5 CLEC10A MTHFD1L ESYT1 RCSD1 RFX7 PDILT CENPE UBE2I PLPPR3 SHANK2 FKBP15 UBQLNL SRP9 ZBTB25 ZSCAN32 ANKLE1 FAM13C ADGRE2 SMPDL3B MINPP1 RBM17 INTS4 DCAF4L1 ZNF395 CKAP4 SLC25A46 DIPK1B PITRM1 NR1H3 C2 LIMCH1 GPSM1 SERF2 ANKRD30B HID1 PTCD3 MYO10 CUL9 IQCN NMNAT3 TBC1D15 UPK2 FRMD4B TCF25 ARPC1B ZC3H4 ITM2C SELPLG GHRL NRXN3 HYCC1 MARK2 NKAPL SLC5A4 KLHL36 LMNTD2 FCRLB MINDY4 LIN54 TFB1M COBL SCGN E2F7 FBXL13 TASOR2 ZFYVE26 MTX3 PKNOX2 DIDO1 PTGS1 ABCC1 DIP2C ADGRA1 SMARCD2 MYH6 IL1R2 CHODL RIOK2 GJB7 SPESP1 METTL25B FAF2 OR2V1 MAP3K4 SNRNP48 ARMC10 SLC35C1 SMYD4 PAPSS2 STARD9 NIPSNAP3A OXSR1 DHX34 DCAF15 ZNF433 NHLRC1 TPTE EFCAB7 MOB1B C1D OR4E2 MINDY1 MICALL2 NDFIP1 CARD10 NT5C ZNF541 ZNF516 TSSK6 CNEP1R1 ATG4B FHAD1 CLDN9 MTSS2 ZNF571 CHDH NVL TATDN2 LTA LINGO3 EXOC5 WDFY3 MON2 FAM219B ITGAV MUC16 MINDY3 ZNF100 PIK3CA CNOT9 APC ITGA4 PNMA5 ERGIC2 GOLGA6L2 TIGD4 CTTNBP2NL SMG1 DHX37 RNF32 WDR3 CCT6A LRP10 AAMP RPS6KL1 UACA PDZD2 CD99 POSTN GPR161 NFYA SLC9A9 PPIE NUDT12 RGL4 DQX1 PRDM15 PRB2 GABPB2 ADGRB1 AFDN ZNF480 PLCXD2 EPHB1 U2AF1 ACAN ADSS1 ATPSCKMT CTTNBP2 NACAD SLC24A3 NKPD1 EIF4G3 AACS KCNN4 ZNF573 DUSP11 CA14 RIPOR1 FCER2 SRFBP1 KNOP1 AGPAT3 SLC43A1 TAS2R30 MEMO1 C1QBP ASB5 INHBA DNAH17 C15orf62 TMC3 PTPN21 SVIL MMRN1 ADAMTS13 CFAP52 CAPZA2 DPH7 NAV3 LGR5 ITIH5 THRAP3 DMAC2 P2RX4 EPC2 DNAI4 TRAPPC6A TCEAL4 LAMC1 DAPP1 ZNF365 KIFC3 OPN3 MEF2B OR11H4 YTHDC1 ZFP1 ACTBL2 IFNA10 PPA2 DLEC1 OBSCN DARS1 CYP11B1 IGFN1 KIAA0825 RANBP1 DNMT3B MYC NT5DC3 CENPB HEATR1 OR6Y1 NR5A2 DENND5B HRNR IL36R ERICH6B TPBGL ZNF521 KPTN SEMA6A FOXI2 IL17RE SIMC1 ZNF790 ZNF677 IZUMO3 FBXW10 ZNF234 RRBP1 ENKD1 TPH1 CCDC6 NAV1 UGT1A8 PCNX3 PCGF1 CCL8 SGSH TRIM49B SULT1A2 VMA12 KNTC1 SLC9D1 SPA17 CAPN15 DUSP22 MPRIP NOC4L FCRL4 VLDLR LHFPL3 SVEP1 RAB6B MAPK8IP3 ATF7IP CTNNA2 PI4K2B CNOT2 HEATR5A OR2T10 GATD3 AP5B1 UBN1 RBM44 DUSP14 PIWIL1 FIBIN DEFB129 IL16 DUOX2 KSR1 ITPRID1 SLC4A11 C9orf40 PIGF APOF GM2A PBX4 ANHX GBP5 HLA-DRB5 STOX2 ATP6V1C2 PLS3 PRSS54 SCN3A PRKD3 LMAN2 ZNF727 HAUS5 KDM3A CYFIP2 PRAMEF1 RGS12 THSD4 CEP126 OR7C1 AFTPH BIRC7 HNF1A CD2BP2 EIF4G2 OASL FSHR WDR1 COL6A5 RGS21 ZSWIM8 ZNF502 SHKBP1 BDP1 NCOR2 MITF CNGB1 DOLK PHTF1 C15orf40 CELSR3 GBF1 ZNF512B CLOCK EVX1 ABCE1 USF3 OR13F1 MYO7B ITGAX GPR15 TTLL9 USP16 CEP76 KIF16B ZNF513 RAB3IL1 CPVL SMURF1 ATOSB CLEC11A SLC22A3 TP53I13 TRIM77 HEPACAM2 CSTL1 BPI CILP SMPD4 LHCGR NTMT2 KIF26A FREM3 XKR7 NPAT XRN2 HHATL TRANK1 LTBP1 AGPAT1 PATL2 CCDC13 TAS2R3 CLSPN ZNF215 ABCB5 GPRC5D PHYHD1 IFNA21 LRRD1 PPP1R15A PCDHB11 NAA35 LMTK1 MRPS10 PTK7 OR13G1 TMEM175 ZNF391 DZANK1 IL27RA IBTK ENPP3 GARRE1 AMOTL2 LACTB ZNF354A AKR7A2 SECISBP2 LGALS9 TMEM234 TGM7 WARS1 PCDH9 RWDD2B NPIPB5 NAPSA ZBTB12 ZNF816 OTULINL ZNF256 PIF1 TSNARE1 SLC28A1 PPP2R3A ABLIM1 UHRF2 RNFT1 TCP11 SYNE2 FAM135B TBC1D30 DNAH11 RPL29 INO80D SYNDIG1L GJD4 CAMTA2 NRDE2 DUS3L AMDHD2 TMOD1 FRMD5 ZNF726 PTTG1IP SSC4D STRN4 ARV1 ABHD1 ING1 DDX51 UPF3A NDUFB7 GAREM1 TAAR2 MYL12B RFX1 MROH5 TMEM131L FAM53A DMWD KCNA7 UBALD2 NANS HERC6 ZNF268 NSRP1 GLMP PROSER3 NHSL2 BOD1L1 HEATR5B TMPRSS7 KRT28 CPNE4 GPRIN2 PCDHB10 HERC2 USP2 TMEM14A WTAP TMOD4 EGLN1 ROPN1L ARL6IP4 OR13C3 GLYATL2 ZDHHC18 FLI1 DDX54 OR4D2 CENPN LILRB2 TEX13A DOCK10 USP22 LMF2 BCO2 OTOG ZNF35 SUGP1 CDH16 IFNL4 ISM2 BMP8A AP3S2 PYGB LPXN KIAA1755 MIA2 TNFAIP6 GRIK1 PPBP GGA3 MKX WDR7 PID1 ZNF527 PAK4 AHCTF1 RFX3 SH3TC1 NMD3 CPNE1 SLFN13 ATP8B4 CST8 PAN3 KBTBD3 SLC45A4 SLC27A6 TKFC DNHD1 DZIP3 MROH2A ACSM3 SP140 UBR4 FAM186A PAK5 ZDHHC24 ATP2C2 CERS5 FUBP1 NRN1L ABCA4 ESPN TEX14 CCNDBP1 ITGB8 RBMXL3 MYO9A PCBP1 SMARCA5 SPMIP7 WIZ MRPL9 GRK2 LIME1 FBXL7 GMPPB SLC22A14 PAPSS1 NOL7 CDKL1 LRRC37B ZNF438 SOX9 SLC39A5 MALRD1 LY6D RMDN2 SDK1 FAM178B HGFAC KRTCAP3 GGTLC1 STPG4 CPA4 CFAP97D1 CDH13 PTPRS DDX19B GPR160 SMCHD1 ADGRB2 BTBD18 CLRN2 ZNF594 ZNF135 TLN2 OR6X1 AKR1B15 DDX60L PRR5-ARHGAP8 NLRX1 LRRC31 KRT73 ST8SIA2 MROH6 TRIM5 MAST4 RPN1 CELF4 CABLES1 PLCG1 CCDC116 RSPO3 RRM2 DCBLD1 SUSD5 BRPF3 EPHA1 BMP5 SLC12A4 PMM1 AP3S1 FAM53C HBM MUC6 PELP1 MAP3K13 SPATA31F1 AKR1E2 ANKRD28 PLEKHH3 TPM1 CHSY3 GPX2 PRTG NOL12 TPCN1 WDR49 B3GNT9 SRRM5 TMC1 ASPM GML ACSL6 GRINA TECTA UBD PPM1N ZNF556 ANAPC1 AREL1 ZNF230 MAPKAP1 FSTL5 AHNAK2 SMR3A MRPS35 FKBPL MED20 DPRX SUMO4 CORO7 VGLL4 PHACTR3 PARP1 MUCL3 HS1BP3 FAM47E-STBD1 MDN1 GFUS TLN1 OR10AD1 RNF26 DNAJC1 MUC22 CLEC9A EMILIN2 ABCA10 FIGNL1 DEUP1 ERAP2 TMEM205 SNED1 DISP3 LAIR1 APLP1 DNAH2 KLF6 IL40 SMC4 GPN2 MGAM ZDHHC13 PLXNB2 ADGRA2 CPN2 H3C12 C11orf91 NHLRC4 IGFLR1 CNNM3 THAP4 MRPL58 SERPINA5 HOXA9 SLC25A45 BPIFA3 MCM10 SLC25A16 FBXL22 TNN TIA1 ZNF318 AEBP1 ACAA1 LIN52 TBXAS1 NAPEPLD PCOLCE NEURL4 NXF1 HYDIN SH2D5 CYTL1 URI1 RPN2 CAPN12 DOCK6 TMEM255B FBXO6 UQCC1 TFF3 CPD H1-5 ARMCX4 CYP21A2 TTBK1 HGS UNC13C POM121L2 TDRD6 TMEM51 TYRO3 SLC2A13 USP40 BRF1 ESAM NKAPD1 GNL2 TXNRD3 UGT1A6 ZNF280B PILRB ATXN2 ECEL1 CNGA3 FDXACB1 GRIN3B COL5A3 CAMK2D WDR93 HEATR9 PDXK PPP2R5C DPY19L3 SLC9A4 NAALADL1 RAB5C CSMD2 HEYL CACNA1S CCDC85B NDUFA13 CTSA INAFM1 NWD1 SLC22A2 ART3 MUC21 TMPRSS4 MFSD2B PRAMEF2 SARDH SEC14L5 IKBKB EML2 SELENOO OPLAH CCKBR BAZ2A EP400 KRABD3 DNAH12 CLASP2 DNAH14 ARHGEF4 GTF3C1 ZNF229 PARP16 TAB1 SEC22A CFAP299 SIPA1 CPA5 MICAL3 ENPP7 EPYC RBSN FLT4 ZNF419 ERO1B ANKRD62 C16orf96 ADPRHL1 SLC16A5 ITIH6 ANO1 UBA3 GTSF1L SLC16A10 ANKRD66 PDE9A FOXM1 CECR2 THNSL1 SLC10A7 PRAMEF4 BRME1 WDR47 ZNF7 ANKRD53 SH2D3A VWCE SYMPK HEXD ASMTL ELMO3 ZNF205 PARL PPL TIMM8B DDB1 RASAL2 BNIP5 BLZF1 SLC37A2 CCR9 ANO8 ARVCF KRTAP10-9 SCRT1 TAS2R31 SLC12A6 NPFFR2 OR52B4 BKGD NUP85 HBQ1 SETD4 CCDC59 TMEM178B CD274 ZHX3 ABI2 ZNF708 FMO1 DNAH5 CELA3B OTOA FBXL12 ECH1 H1-1 PLEKHG1 CATSPERD MED23 PGLYRP3 ADAM2 PSKH1 LYNX1 TNXB LSM11 NHLRC2 OR5B2 PAXIP1 CDC42BPB PELI2 RINL GGACT TST C5AR1 SMG6 NCAN FCGR2A DFFB RBM33 F2RL3 PLCB4 PCDHA10 COL20A1 POLR2F ATL3 ANXA5 RASSF1 MIGA2 STX2 TAS2R39 TMEM214 NDUFS3 TOX3 SUCLG1 SMAD6 ACE UPK3B FOCAD GLRX2 LONRF2 LRCH1 CP RFTN2 GYS1 CETN1 DLG5 HOXC12 DMTF1 OR5AK2 CYTH1 ERCC3 TRIML1 MIEF1 SUZ12 DECR2 GYPB SLC5A10 NRG2 XRRA1 PLBD2 GAA FRMD8 TMEM14B PTP4A2 PRRT3 EFR3B FNDC5 UBXN6 FAM149A CRY1 TAS2R5 IK TRIM6-TRIM34 SCUBE2 HILPDA NPHP4 TEPSIN FLNB UGGT1 PBLD DNAH3 ARAP2 SORCS3 PSG5 MSANTD1 CFAP61 PCDHB14 OR4X2 DLGAP2 TUT7 OR2B3 ATP10D PNMA8A VARS1 MRS2 HTRA2 PACS2 FRY GALNT8 EPN3 ZNF124 AMPH DYNC2LI1 EBF2 CACHD1 PRR11 XPO4 PLXNA1 PLPPR4 FITM1 APOE NOP9 PHF20L1 MAGI1 IL27 PRSS27 GBP2 ZNF222 PPIC POLK LAYN OSGIN1 PEAR1 TRDMT1 LENG8 BSN MRPL28 LRRC3 PDZRN3 TPRX1 NAT1 FCRL3 KIR2DL3 VWF ZNF225 TCEAL8 GRIN2C ZMPSTE24 F13B
Column: Table2.xlsx-VM24_CD133pos-Gene_Name

Genes (484): MAGEE2 KDM4C TMEM244 BUD13 SHC2 C1orf159 THBS2 PPP5C CTRB1 TMEM230 PSAT1 TTC39B ZNF142 GSTCD EIF2AK1 CCDC30 ZWINT FREM2 PTAFR BCL2 RAB44 OR56B4 RHBDL2 VWA5B1 ARHGEF4 REXO1 PCYOX1 PPM1F G6PC2 ZNF596 NLRP6 ARPC1B DNAH3 MYO1G SYNDIG1L SLC38A2 HCAR2 PCNX2 OR5D16 BUB3 HR NUP188 NUDT9 PLD5 FAM171B GRK5 MRPL37 WDR25 HOXB3 ITGB7 MEX3B CFAP46 ACTR2 FBXW8 MYF5 WDR17 ZC3H7B MZT2B MAN2B2 CYP19A1 DDX51 NAALADL1 DYNC2I2 SCMH1 PCED1A SAG KCND2 DEDD MPPE1 SLC7A10 AP3S1 NCS1 ZNF710 ITPKB ALDH6A1 UNC93A SREBF2 ITGAL GRAMD1B CARD6 ARHGAP28 CARMIL1 LTBP2 LHX1 CPZ PM20D1 CNKSR1 POGK ADAMTS13 NSMCE4A GRHPR BRWD1 STIL EXOC6 MYH13 RAB11FIP2 NT5C1A SLC22A9 BTNL8 CR1L PKHD1L1 ZCCHC2 LSR ANKRD29 PODNL1 HOOK2 SPECC1 TFF2 NECTIN3 PRSS53 NT5DC1 IFT46 ZNF407 PIK3C3 MFSD2B NELL1 ACTL7A NCKAP5 NRBP1 HECW1 INTS4 SLC2A14 BDP1 CDC42EP1 HOXB4 FKRP MBD6 PRRC2C ITPK1 VSIG2 INPP5D LPCAT1 TAF1C GP1BA CCDC191 RHBDF1 MALRD1 KCNAB2 PLCD4 ZNF16 CDH11 ANKRD22 PRLR MPP7 TTC31 GORASP1 KRTAP4-3 TMEM266 ATG4A PPP2R3A TNFAIP8 VEPH1 ASMTL MYO9B ACADSB IQGAP2 FCGBP LRCH1 GRK1 RAPGEF2 ATAD2B ATG16L1 ADGRA2 FRYL MAP3K6 MYH1 JMJD1C PEX26 TEX55 CAMK1G SYDE2 CASP2 AHNAK2 ZNF257 SAV1 EHBP1L1 PIK3R6 PLEKHG4B CLCA1 ALDH16A1 EXOSC8 PAQR8 B4GALNT3 TMIGD2 MFSD12 LCE1E PRELP RGPD4 OSBPL6 MMP27 OR1K1 SPAG8 COL19A1 KRT16 IFI6 CRACR2B MS4A10 ESAM SSTR4 TRIM68 SAXO6 SDHA RSL1D1 PRRC2B ZNF133 OR7D4 ADAM20 PRSS8 AADACL3 FCRL2 SPEG DOCK1 MAU2 SNRNP40 GRIK3 DMXL1 SASH1 SEC24D BAIAP3 COL12A1 DCDC2C SCRG1 ATP6V0B UNC79 RHOT1 ANKRD65 SWI5 CABLES1 PDE5A MKNK2 NPR3 MRM3 CALB2 NDUFAF8 DHX35 CAPRIN1 ATP11B RPL28 TMEM170B PRUNE2 GTF2E2 MT-CYB ORM2 IGF1R MOV10 SETD6 SPHKAP PIK3R3 AACS NPAP1 ST7L SNRNP200 ZNF774 ANKUB1 ATIC RIC1 KIAA1614 DOHH DPM2 NDUFA8 NCEH1 RNF166 DNAJA1 TTC21B NDUFAF5 TEPSIN SSUH2 TPR PCDHB1 DNAH12 ZNF502 HLA-DRB1 LTN1 CLDN7 THRAP3 CMYA5 UGGT2 EEF2K TF SUN1 PACRGL TPTE ZNF283 B9D1 PSG3 TET1 FAM8A1 NRXN3 VPS35L RFX4 DUSP10 CPEB2 NEK3 TSPAN4 CCDC121 ZNF317 TRIM60 GARRE1 UTP20 CTU1 SLC22A10 ICE1 NDUFV3 CLPS KIAA0930 SVEP1 CMKLR1 DLC1 ANO10 PAPPA2 KLC3 NPR1 SLC6A7 DNAH7 LZTS1 LRTM1 GIGYF2 SFXN3 MYO1C EAF1 FURIN FHDC1 HLA-C ADAM7 HIVEP1 SFI1 PLCE1 CYP2D6 FARP1 CATSPERD LCMT2 CFAP58 ZNF28 DNAI7 PPP2R3B BTNL9 DRG2 RPS6KL1 RPL13A MDGA1 NAV2 ITGA5 TRIM65 DCLRE1A DLGAP2 SLC15A5 NBPF10 OTOP1 MLIP APLNR SYNE3 FIRRM RELCH SRRM2 FARSA MOSMO TEP1 GREB1 MYEOV GZMH NIPAL1 FIP1L1 NR5A2 ABCB10 AREL1 RSF1 PTPRA SLC2A7 USP21 AKAP17A DHX40 SLC35B3 ZNF276 CACNA2D4 MCM10 SLC44A5 CCDC24 ERP29 MUC19 LCMT1 DCBLD2 COQ7 FNDC3A TCF7L1 SH3PXD2A PBX2 UAP1 ATL2 PSD4 SPATA31F1 MYBPC2 SPRY1 CCDC171 MUL1 CYP2D7 KRT26 MTMR10 SIDT2 KLRF1 TRPM3 ZNF33A CNTN4 NLRP2 ANKRD62 TAS2R41 GAS6 CLSPN BRD10 GRAP2 TNRC18 ARMCX2 GPSM1 POLK RNF6 STK10 PLEKHH3 MMP14 NFKBIZ OR52N2 LARP1B ZNF692 ZNF428 ACTL7B SAA4 SFRP2 NBPF9 AVPR1B ACKR4 PLEKHG5 MBOAT4 CLK2 ZNF417 ZNF610 STAB2 USHBP1 CPAMD8 TMPRSS7 MED24 TNK1 KANK2 SLC38A10 RPS6KA2 ADH1B NUTM1 AKAP6 UNC13B MCF2L EMILIN2 PREPL APOL5 ZNF880 DDX56 MAP2 TMEM145 PARVB ANAPC5 JAKMIP1 AP1S3 N4BP3 MCU STXBP5L PHF3 DIP2C KRABD3 THAP2 PGD CLEC18B LRRC75B TIMM8B AASS ZBTB32 GPR50 ANPEP RRP7A TMEM263 PWWP3B CXXC4 TTC17 KNDC1 PDZD2 TTLL2 ITPR3 UBAP2 RAPGEF1
Column: Table2.xlsx-VM38_CD133neg-Gene_Name

Paper: PMC13070831
